Paper: PMC8905036
Source: Rummagene, which extracts columns of genes from supplementary tables. Genes are given as human symbols even where the study used another organism, and not in the table's order.

Column: 12063_2022_Article_261.nxml--Abbr
Caption: 1. Decision-makers performed linguistic evaluations by considering the linguistic evaluation scale given in Table **7**  Linguistic rating for alternatives (Zamri and Abdullah 2015)ELVLLMLMMHHVHEH
Genes (5): THPO, FUT1, MLC1, LIPG, SLC7A4
